Paper: PMC7590697
Gene lists read by software from the paper's tables and supplementary files (Rummagene). Names were converted to human gene symbols, whatever the organism studied; row order is not kept.

Column: 12906_2020_3106_MOESM4_ESM.xlsx-Sheet1-Unnamed_1
Caption: A total of 1**2**  Additional file 4. Table S2. Known and predicted component-target interactions
Genes (157): TRPV1 BAZ2B EHMT2 PTPN1 F2 PTEN SCD NFE2L2 AR ABCB1 FABP4 ALOX15 CA6 SERPINA6 HCAR2 CA14 TRPA1 CA4 DPP4 BCHE KDM4E SHBG HKDC1 ABCG2 SLC22A6 GLI3 ACHE ACP1 MMP2 PLK1 CA7 CA9 KAT2A FFAR4 TP53 AKR1B10 CA5B SLCO1B1 HNF4A NR1H4 TNF MIF MMP1 KCNB1 SP1 HIF1A SLCO1B3 DNMT1 TOP1 PTPRF HSD11B1 IDO1 CNR2 MAOB CHRM3 RECQL OPRM1 BMAL1 PLD2 FABP2 TLR2 FASN FABP5 KCNQ1 FDFT1 TTR CYP11B2 HSD17B10 MAP2K6 CA1 CYP2C9 ALPL KCNK10 RUNX1 ESR1 GMNN CYP2D6 PTPN2 CYP2C19 USP1 ANXA5 IL2 PTGES GAA F7 MMP9 FABP3 HTR1A EGFR CASP3 PKM PSIP1 CDC25B NQO1 PPARA CHRNA7 CA2 ELANE GPBAR1 CASP1 FFAR1 G6PD CYP3A4 FAAH BACE1 THRB PTGS1 ITGAL HTT POLK ALOX5 F3 CXCR4 RORC CYP11B1 HSPB1 CYP19A1 FABP1 PPARD CYP1A2 SQLE RARA ALDH1A1 PRKCA AKR1B1 RAD51 CCL5 CTH CA5A PTPN22 PPARG SOAT1 SOAT2 KCNH2 APEX1 AKT1 FYN CBFB ALPP GSK3B CYBB MAOA PDE4D CA12 VEGFC GPR84 VDR HDAC3 CA3 TERT MCL1 CA13 HPGD NR3C1 MAPT POLB PLA2G1B

Column: 12906_2020_3106_MOESM6_ESM.xlsx-Sheet1-Unnamed_1
Caption: 11**4**  Additional file 6. Table S4. Weighted component-important target interactions
Genes (37): CBFB GSK3B RAD51 IL2 EGFR ANXA5 CASP1 ABCB1 AR FYN AKT1 HIF1A HSPB1 TERT PKM PTEN SP1 PPARG DNMT1 MMP1 MCL1 MMP9 NFE2L2 MAPT CASP3 HDAC3 TLR2 RARA TP53 TNF ESR1 ABCG2 RUNX1 CXCR4 MMP2 NR3C1 PLK1

Column: 12906_2020_3106_MOESM5_ESM.xlsx-Sheet1-Supplementary_Table_S3_Eight_Central_Attributes_of_Targets
Caption: 157 targets (TA = 157) of 65 components in A. euchroma and **3**  Additional file 5. Table S3. Eight central attributes of targets
Genes (274): BRCA2 ATM FABP1 ZBTB7A KMT2A CBL FAAH IRF1 TERT HTR1A ERBB2 ERBB4 PLA2G1B POLK BRAF AURKA PPARD PACSIN2 CYP2D6 MAPT MDM2 BCL2L1 ALOX15 NFATC2 FFAR4 LMO2 CYP1A2 PML BRD4 TOP1 GATA1 BAX PPARG HSPB1 EGFR HPGD MECOM BCL3 PLK1 KMT2B EHMT2 SERPINA6 BCL6 ESR1 KIF11 KMT2C GATA3 SLC22A1 RRM1 MOV10 AR DPP4 ABCB4 TET2 MMP9 IDH2 AURKB CYP3A5 KCNH2 PTPN1 KIT ABCB1 FDFT1 THRA DNMT1 MAOB SLCO1B1 CNR2 BCL2L11 PSMD7 RRM2B ALDH1A1 HKDC1 FOLH1 GLI3 RAC2 ABCG2 BMAL1 GSK3B CNOT3 TCL1A TTR AKR1B1 HCAR2 GSTP1 DHFR CES1 NUCLEOLIN MAP2K6 PPARA TRPV1 WRAP53 PICALM NR1H4 CDKN2A HDAC3 MMP1 FOXO3 AKT1 KMT2E NF1 CYP3A4 CREBBP SHBG SLC22A12 CYP11B2 TNF DNMT3A ABCC1 CXCL12 GAR1 SCD SOD2 CYBB CA9 NOP10 TET1 IL7R TP53 FFAR1 CYP19A1 NBN ERBB3 TEP1 RAD51 CEBPA SLC2A1 LIFR OPRM1 HIF1A BACE1 CBFB APEX1 CAT GNB1 KAT2A IDO1 KMT2D JAK2 CYP2B6 HNF4A BMI1 IFNA2 GRB2 CHRM3 SP1 FYN SH3GL1 TGFB1 PRKCA KCNQ1 SOAT1 BCL2 SQLE MYC CD19 PTPN11 FABP5 FASN GPR84 PTPRF HIPK2 GATA2 NPM1 SULT2B1 CCL5 PBX1 NRAS VEGFC HSD11B1 RUNX1 CYP2C19 DKC1 CASP3 PDGFRB MTCP1 CEP72 PTGS1 NR2F1 AKR1B10 NUMA1 HRAS NFE2L2 RECQL HTT TAL1 PIK3CD LIF NHP2 ABCC3 CDC25B PTEN CASP1 STMN1 PAX5 PTGES F2 TK1 IL2RG NCOR2 SLCO1B3 RAF1 NOS3 ANXA5 ALOX5 AKT3 NQO1 SERPINE1 ACTB ELANE RPL5 CXCR4 SPI1 SOAT2 GSTM1 RORC CNOT4 FABP2 IDH1 MYB TLR2 ABL1 RUNX1T1 F7 RRM2 POLB ABCC2 F3 CYP2C9 MAOA THRB FABP4 TCL1B PLCG2 TPT1 BCHE NOTCH1 GPBAR1 NR3C1 CYP2E1 STAT5B SET FOXO4 FABP3 PTPN2 TRPA1 VDR MIF IL2 BCR DROSHA KAT6A PLD2 ITGAL RARA GSK3A CDK2 UGT1A1 MUC1 SLCO1A2 PRAM1 KRAS ZBTB16 CYP11B1 POT1 G6PD CCND1 LMO1 MMP2 WT1 MCL1 TYMS GAA PKM
